Paper: PMC9886283 (part 109 of 238)
Gene lists read by software from the paper's tables and supplementary files (Rummagene). Names were converted to human gene symbols, whatever the organism studied; row order is not kept.

Column: Table1.XLSX-target_module_dn_symbol-Unnamed_65
Caption: Click here for additional data file
Genes (2393): A2M AAGAB AAK1 AAMDC AATF ABCA1 ABCB6 ABCC10 ABCD1 ABCD4 ABCE1 ABCF3 ABHD10 ABHD17A ABL1 ABLIM3 ACADM ACAN ACAT1 ACAT2 ACBD3 ACBD4 ACD ACE ACKR3 ACOT11 ACOT9 ACOX3 ACP1 ACSF2 ACTG2 ACTN1 ACTN3 ACTR1A ACTR1B ACTR6 ACVRL1 ADAM10 ADAM17 ADAM8 ADAM9 ADAMTS6 ADAMTS8 ADAMTSL3 ADAP2 ADAR ADCY3 ADD2 ADGRA3 ADGRG1 ADGRL2 ADH5 ADI1 ADIPOR2 ADM ADNP ADO ADORA1 ADSL ADTRP AFDN AFG2B AFG3L2 AGAP2 AGBL2 AGBL5 AGER AGFG1 AGGF1 AGTPBP1 AIF1 AIMP2 AIRIM AK2 AKAP5 AKAP6 AKAP7 AKR1B1 AKR7A2 AKT1 ALAS1 ALCAM ALDH1A1 ALDH7A1 ALDOA ALG3 ALOXE3 ALPK1 AMD1 AMPD1 AMZ2 ANAPC15 ANGEL2 ANGPTL2 ANKEF1 ANKRA2 ANKRD46 ANO2 ANP32B ANXA4 ANXA5 ANXA6 ANXA7 AOC2 AOPEP AP2B1 AP2M1 AP4E1 AP4M1 AP5Z1 APBB3 APEH APLNR APMAP APOBR APOC1 APOL3 APP APPBP2 APRT AQP4 ARF1 ARF5 ARFIP2 ARHGAP1 ARHGAP12 ARHGAP19 ARHGAP26 ARHGEF28 ARHGEF7 ARL1 ARL2 ARL2BP ARL4A ARL4C ARL4D ARL6IP1 ARL6IP4 ARL6IP5 ARMC8 ARMC9 ARMCX1 ARMCX3 ARMCX5 ARNT ARPC1A ARPC1B ARPC4 ARPC5 ARPP19 ARSA ASB13 ASB7 ASCC1 ASCC2 ASF1B ASH2L ASIC3 ASNSD1 ASPH ASPSCR1 ASTN1 ATF1 ATG5 ATOX1 ATP11B ATP13A2 ATP1A1 ATP1A2 ATP1B1 ATP2B1 ATP5F1A ATP5F1E ATP5MC1 ATP5MC3 ATP5ME ATP5MJ ATP5PD ATP6AP1 ATP6AP2 ATP6V1G1 ATRNL1 ATXN1 AURKA AURKAIP1 AURKB AUTS2 AVPR1A AZI2 B2M B3GALT4 B3GNT3 B3GNT4 B4GALNT1 B4GALT3 B4GALT4 B4GALT7 BAALC BAG2 BAG3 BAMBI BANP BASP1 BATF BAZ1A BBLN BBS9 BCAN BCAS2 BCL11A BCL2L13 BCL6 BCL7B BCL7C BCLAF1 BDH1 BDH2 BEAN1 BECN1 BET1 BET1L BICD1 BICD2 BID BIN1 BIRC2 BIRC5 BLCAP BLMH BLNK BLVRA BMP2 BMS1 BNC1 BNIP3 BNIP3L BOP1 BORA BRAP BRD2 BRD3 BRD9 BRF2 BRSK2 BST2 BTAF1 BTBD2 BTBD3 BTD BTN3A2 BUB1 BUB3 BUD23 C11orf58 C1QA C1S C2CD3 C2CD5 C3orf18 C5AR1 CA11 CA2 CA4 CAB39 CAB39L CACNA1C CACNG2 CAD CALML3 CAMK1D CAMLG CAMTA2 CANT1 CANX CAP1 CAPNS1 CARD9 CARHSP1 CARM1 CARS1 CASC3 CASP4 CASP7 CASS4 CAST CBFB CBLB CBX5 CBY1 CC2D1A CCDC134 CCDC59 CCDC86 CCHCR1 CCKBR CCL11 CCL18 CCL8 CCN1 CCN4 CCNA2 CCNB1 CCNB2 CCNF CCNI CCNJL CCR1 CCT4 CCT7 CD151 CD19 CD1E CD226 CD2AP CD2BP2 CD320 CD59 CD74 CD81 CDA CDADC1 CDC14A CDC20 CDC25A CDC25B CDC25C CDC37 CDC42 CDC42BPA CDC42EP2 CDC6 CDC7 CDCA3 CDCA8 CDCP1 CDH2 CDH5 CDH6 CDK1 CDK16 CDK2 CDK20 CDK4 CDK5R2 CDK5RAP1 CDK7 CDKN3 CDV3 CEACAM1 CEBPA CEBPB CEMIP2 CENPA CENPF CENPN CEP112 CEP162 CEP170 CEP170B CEP295 CEP57 CEP68 CERS4 CETN3 CFAP20 CFB CGGBP1 CHAD CHAF1A CHCHD3 CHERP CHKB CHML CHMP3 CHMP4A CHMP7 CHRNA10 CIAO3 CIB2 CILP CIRSR CKAP2 CKAP4 CKMT2 CLASRP CLDN11 CLEC10A CLEC3B CLEC7A CLIC2 CLIC4 CLIP2 CLK3 CLN6 CLN8 CLOCK CLSTN1 CLSTN2 CLTA CLU CLUL1 CMC2 CNDP2 CNGA1 CNKSR1 CNOT7 CNOT9 CNP CNPY2 CNR2 COA3 COA4 COASY COCH COIL COL18A1 COL21A1 COL4A5 COL6A3 COL8A1 COL8A2 COMMD3 COMMD4 COMMD9 COPB2 COPS5 COPZ1 COQ2 COQ8A CORO1B CORO2B COTL1 COX16 COX17 COX4I1 COX5A COX6B1 COX7A2 COX8A COXFA4L2 CPA3 CPLANE1 CPM CPNE1 CPNE3 CRABP2 CREB1 CREB3L2 CREG1 CRELD1 CRK CRKL CRLF3 CRMP1 CRTAP CRYBG2 CRYZ CSDC2 CSF1 CSF1R CSGALNACT2 CSK CSNK1A1 CSPG4 CSRNP2 CSRNP3 CSRP1 CSTB CSTF1 CTC1 CTCF CTDSP1 CTIF CTNND1 CTPS1 CTSF CTSO CUEDC1 CUEDC2 CUL5 CUTC CWH43 CXCL8 CXCR3 CYBA CYC1 CYP19A1 CYP27B1 CYP4F11 CYREN CYRIA CYTH2 CYTIP DAG1 DAGLA DAPK1 DAPK2 DARS1 DBF4 DBF4B DBI DBN1 DBT DCAF1 DCHS1 DCK DCLRE1B DCPH1 DCPS DCTD DCTN2 DCXR DDB2 DDHD2 DDIT4 DDRGK1 DDT DDX10 DDX18 DDX42 DDX47 DDX49 DDX56 DECR1 DECR2 DEF6 DENND1C DENND4B DENND5A DENR DEPDC5 DERA DFFA DGUOK DHCR7 DHFR DHRS1 DHRS7 DHX35 DHX40 DIAPH1 DIP2C DIPK1A DIPK2B DIS3 DKC1 DKK3 DLD DLG2 DLGAP5 DLK2 DLST DNAH7 DNAJA1 DNAJA3 DNAJB5 DNAJB9 DNAJC11 DNAJC28 DNASE1 DNASE1L3 DNM1 DNM1L DNMT3B DOCK10 DOK3 DOLPP1 DPAGT1 DPH2 DR1 DRAP1 DRC11 DRG2 DSCC1 DSG2 DTL DUSP12 DUSP14 DUSP3 DUSP8 DUT DVL3 DYNC2H1 DYNLL1 DYNLRB1 DYNLT3 DZIP1 E2F1 E2F8 EBNA1BP2 EBP ECD ECH1 ECHDC1 ECHS1 EDC4 EDEM1 EDEM2 EDF1 EED EEF1A1 EEF1AKMT3 EEF1D EEIG1 EFCAB11 EFCAB14 EFNB1 EFS EGLN1 EHD4 EIF1 EIF2B5 EIF2S2 EIF3D EIF3E EIF3I EIF4B EIF4EBP1 EIF4ENIF1 EIF4G3 EIF5 EIPR1 ELAVL3 ELF3 ELF5 ELK1 ELOA ELOB ELOVL5 ELOVL6 ELSPBP1 EMC1 EMC6 EMP2 EMSY EN1 ENDOG ENO1 ENOPH1 ENOSF1 ENPEP ENPP1 ENTPD4 EPB41L2 EPB41L4B EPB41L5 EPHA1 EPHA2 EPHB6 EPHX1 EPN3 EPOR EPRS1 EPS8L2 ERBB3 ERBB4 ERC1 ERCC6L ERG28 ERGIC2 ERLIN1 ERMAP ERN1 ERO1B ESRRG ETFB ETNK1 ETNK2 ETV3 ETV5 EVPL EXO1 EXOC5 EXOC7 EXOG EXOSC4 EXOSC8 EXOSC9 EXT1 EXTL3 EZH1 EZH2 F10 F12 F2RL1 FA2H FAF1 FAH FAM111A FAM114A1 FAM120A FAM131A FAM20B FAM216A FAM53C FANCG FAR2 FARS2 FASTKD5 FAT1 FAU FAXDC2 FBRS FBXL14 FBXO21 FBXO22 FBXO28 FBXO40 FBXO41 FBXO42 FBXO5 FBXO7 FBXW2 FCGR3B FCRL2 FDFT1 FDPS FEN1 FEZF2 FFAR3 FGD2 FGR FHL2 FHL3 FIBP FKBP14 FKBP15 FKBP1A FKBP4 FKBP8 FKBPL FLCN FLNB FLOT2 FLT1 FLT3LG FLT4 FMO1 FMO2 FNDC4 FOSB FOSL1 FOXC2 FOXF2 FOXO3 FPR3 FRK FRMPD1 FTL FUT1 FXR1 FXYD6 FZD4 FZD9 G3BP1 G3BP2 G6PC3 G6PD GAA GABBR1 GABRB1 GABRB3 GAD2 GADD45A GADD45GIP1 GAGE1 GAL3ST1 GAL3ST4 GALE GAN GATA6 GATB GATD3 GATM GCFC2 GCLC GCNT1 GCNT3 GDF10 GDF15 GDI2 GEMIN2 GEMIN4 GET1 GFAP GFER GFI1 GFPT1 GFPT2 GFUS GGH GGNBP2 GGT5 GHITM GID4 GIMAP4 GIN1 GINS1 GINS2 GIT1 GJA1 GJA4 GJB3 GJC1 GLB1 GLB1L2 GLI1 GLOD4 GLRX GLRX3 GLS2 GLT8D1 GLT8D2 GLTP GLUD1 GMDS GMEB1 GMFG GMIP GMPPA GMPR2 GNA13 GNA14 GNA15 GNAS GNB1 GNPAT GNPDA1 GOLGA2 GOLGA3 GOLPH3L GON4L GOSR2 GOT2 GPAA1 GPATCH2L GPD1L GPER1 GPN1 GPR107 GPR132 GPR135 GPR37L1 GPR85 GPRASP1 GPRC5C GPSM3 GPX2 GRAMD1C GRB7 GREM1 GRSF1 GRTP1 GRWD1 GSS GSTA3 GSTA4 GSTK1 GTF2A2 GTF2H4 GTF3C3 GTF3C4 GTPBP2 GTPBP8 GUCY1A1 GYS1 H1-2 H1-3 H2AX H2BC12 H6PD HAAO HACD2 HADH HAT1 HBP1 HBS1L HDAC2 HDAC3 HDAC5 HDDC2 HDHD5 HECTD3 HERC1 HERC2 HES2 HGH1 HIGD1A HIGD2A HINFP HIP1 HIPK2 HIRA HJURP HK2 HLA-C HLA-DRB1 HLA-F HMG20B HMGA2 HMGB1 HMGB2 HMGCL HMGCS1 HMGN2 HMGXB3 HMGXB4 HMOX1 HNRNPAB HNRNPC HNRNPD HNRNPDL HNRNPR HOMER3 HOXA3 HOXC8 HPGDS HRH1 HRH3 HSBP1 HSD17B10 HSD17B14 HSD17B4 HSDL2 HSF2 HSP90AA1 HSPA14 HSPA5 HSPA8 HSPB1 HSPB3 HSPD1 HSPE1 HTATSF1 HTR2A HYAL2 HYAL3 IARS2 ICAM3 ICE1 ICMT IDH3A IDI1 IDUA IFI16 IFIT5 IFITM1 IFITM2 IFITM3 IFNAR1 IFNGR1 IFNGR2 IFRD1 IFRD2 IFT140 IFT22 IFT25 IFT52 IFT70A IGF2BP2 IGFBP7 IK IKBKE IKZF2 IL10 IL17RA IL17RC IL1RAP IL21R IL2RG IL32 IL33R IL3RA IL6ST ILK ILRUN IMPDH1 INCENP ING1 ING4 INVS IQGAP1 IQSEC2 IQSEC3 IRAK1 ISYNA1 ITCH ITGA1 ITGA3 ITGA9 ITGB1BP2 ITGB7 ITM2B ITM2C ITPKC JADE1 JAG2 JAK3 JHY JMJD1C JMJD4 JMJD6 JPT1 JTB JUN KANSL1L KAT6A KAT7 KATNA1 KATNIP KBTBD2 KCNA1 KCNC4 KCND2 KCNH6 KCNIP2 KCNJ10 KCNJ8 KCNJ9 KCNK12 KCNN4 KCNQ2 KCTD17 KCTD9 KDELR1 KDELR2 KDM6B KDR KEAP1 KHDC4 KHDRBS1 KHDRBS2 KHDRBS3 KHNYN KIAA0319 KIAA1549L KIF11 KIF13B KIF14 KIF15 KIF17 KIF20A KIF21B KIF22 KIF23 KIF3A KIF4A KIFBP KIFC1 KITLG KLF10 KLF7 KLF8 KLHDC10 KLHDC2 KLHL20 KLHL26 KLHL29 KLHL3 KLK1 KLRG1 KNTC1 KPNA1 KPNA3 KRABD4 KRI1 KRT10 KRT8 LAD1 LAIR1 LAMA4 LAMB4 LAMC2 LAMP2 LAMTOR5 LANCL1 LAP3 LATS1 LBR LCMT2 LCOR LDB3 LDHB LDLR LFNG LGALS2 LGALS8 LHCGR LHX2 LIG1 LILRB3 LILRB4 LILRB5 LIMCH1 LIMS1 LIN37 LIN7A LIPA LMBRD1 LMO7 LONP1 LONRF3 LPAR6 LPGAT1 LPXN LRCH3 LRIF1 LRP10 LRP6 LRRC20 LRRC41 LSM1 LSM2 LSM4 LSM5 LSM6 LSM7 LTBP2 LTBP3 LTBR LY6G6C LY6H LY96 LYPLA1 LYZ LZTS1 MACF1 MACO1 MAD2L1BP MAGED1 MAGOH MAGOHB MAN1A1 MAN2A2 MAN2B1 MAP1LC3B MAP3K12 MAP3K13 MAP3K2 MAP3K4 MAP3K6 MAP3K9 MAP7D3 MAPK1 MAPK1IP1L MAPK6 MAPK7 MAPKAPK2 MARCKSL1 MARK1 MARK2 MBD4 MBNL1 MBOAT7 MC4R MCM10 MCM2 MCM3 MCM3AP MCM5 MCM6 MCPH1 MCTS1 ME1 MECP2 MED17 MED21 MED22 MED28 MELK MEPCE MEST METAP2 MFAP3L MFSD6 MGMT MICB MICU1 MIER2 MIF MINK1 MIS18A MKRN1 MKRN2 MLEC MLF1 MLXIP MLXIPL MLYCD MMACHC MMP2 MMP28 MMUT MN1 MNAT1 MOBP MORF4L1 MOXD1 MPC2 MPG MPI MPP2 MPRIP MPZL1 MRFAP1L1 MRGBP MRNIP MROH7 MRPL11 MRPL12 MRPL13 MRPL19 MRPL23 MRPL35 MRPL39 MRPL4 MRPL42 MRPL46 MRPL48 MRPL58 MRPS12 MRPS15 MRPS16 MRPS2 MRPS28 MRPS33 MRPS7 MRTO4 MS4A1 MSH2 MSH6 MSL1 MSMO1 MSN MSRB2 MST1 MT1E MTA1 MTCL2 MTERF4 MTF1 MTHFD2 MTMR11 MTMR12 MTMR14 MTMR3 MTMR6 MTREX MTSS1 MYBL2 MYBPC3 MYBPH MYC MYCBP MYCL MYD88 MYH14 MYL12A MYLK3 MYNN MYO10 MYO1C MYO5A MYO9A MYO9B MYOM1 MYOT MYOZ1 MZF1 N4BP3 NAA16 NABP1 NABP2 NAGPA NAP1L1 NAP1L4 NAPA NARS2 NASP NAT1 NAT9 NBEA NBN NBPF10 NCAPD2 NCAPG NCAPG2 NCF4 NCKAP1 NDC1 NDOR1 NDP NDRG4 NDST3 NDUFA1 NDUFA5 NDUFAB1 NDUFB1 NDUFB11 NDUFB2 NDUFB3 NDUFB7 NDUFC1 NDUFV1 NEDD4 NEDD9 NEK11 NEK3 NELFB NELFE NENF NFE2L2 NFKBIA NFRKB NFS1 NHERF2 NHLH1 NHLH2 NHP2 NINL NIPA2 NIPAL3 NIPSNAP1 NISCH NIT2 NKAPD1 NLGN3 NLRP2 NME3 NME7 NMT1 NNT NOAZFP NOL12 NOL6 NOLC1 NOP16 NOP56 NOSIP NOTCH1 NPAS3 NPC2 NPDC1 NPEPL1 NPM3 NPR1 NPTX2 NR2F2 NR2F6 NR3C2 NR4A3 NRAS NRDE2 NRG1 NRGN NRIP1 NRIP3 NRSN2 NSD3 NSDHL NSL1 NT5DC2 NT5E NTAN1 NTRK3 NTSR2 NUBP2 NUCB1 NUCKS1 NUDCD3 NUDT2 NUP133 NUP153 NUP188 NUP37 NUP43 NUP50 NUP54 NUP62 NUP88 NUSAP1 NVL NXN NXPH3 NXT1 NXT2 OBSL1 OCEL1 OGFOD2 OLA1 OLFML3 OMG OPRL1 OPTN OR10H3 OR12D2 OR12D3 ORAI2 ORC4 ORM1 OS9 OSBPL10 OSBPL2 OSBPL3 OSGEP OSGIN1 OSGIN2 OXLD1 OXSR1 OXTR P2RX4 P2RY2 P3H1 P3H4 P4HA1 P4HA2 PA2G4 PABPC1 PABPC4 PAFAH1B3 PAFAH2 PAIP1 PAIP2B PAK3 PAK4 PALB2 PALM PANX1 PAPSS2 PARG PARN PARP2 PARP4 PARP6 PARP8 PATZ1 PAXBP1 PBK PBXIP1 PCBD1 PCCB PCDHB3 PCGF2 PCGF3 PCLAF PCM1 PCMT1 PCNA PCSK6 PDCD4 PDE9A PDGFC PDHA1 PDIA2 PDK1 PDLIM1 PDLIM2 PDLIM3 PDS5A PDSS1 PDSS2 PDYN PDZD7 PDZK1IP1 PEA15 PELO PER3 PFAS PFDN6 PFKFB3 PFKL PFKP PFN1 PGAM1 PGAP1 PGAP2 PGF PGM1 PGPEP1 PGRMC1 PHACTR1 PHC2 PHGDH PHKA2 PHKB PHKG1 PI4K2A PIAS1 PIAS3 PICK1 PIGC PIGN PIGQ PIK3C2B PIK3CA PIK3CG PIK3IP1 PIK3R4 PIK3R5 PIM1 PIN1 PIN4 PINK1 PIP4K2B PITRM1 PKN1 PKP2 PLA2G12A PLA2G15 PLA2G4A PLA2R1 PLAG1 PLCB3 PLCG1 PLEC PLEKHA2 PLEKHM1 PLGRKT PLK1 PLOD1 PLPP2 PLPPR2 PLSCR3 PLVAP PML PMM2 PNISR PNKP PNMA2 PNOC PNP PNPO POGK POLA1 POLA2 POLB POLD1 POLD2 POLE3 POLG2 POLQ POLR1D POLR2I POLR2L POLR3G POLR3K POMP POMT1 POP4 POP5 POPDC2 POU3F3 POU6F1 PPA1 PPIA PPIC PPID PPIG PPIH PPM1E PPP1CA PPP1R26 PPP1R37 PPP1R3A PPP1R8 PPP2R2B PPP2R3C PPP2R5A PPP2R5E PPP6C PPP6R2 PPRC1 PRAMEF10 PRC1 PRCP PRDM5 PRDX4 PRICKLE3 PRIM1 PRKAB2 PRKACA PRKAG1 PRKAG2 PRKAR2B PRKCA PRKCD PRKCG PRKCI PRKCSH PRKCZ PRKD3 PRKX PRMT2IP PRMT3 PRMT5 PRPF18 PRPF38B PRPF4 PRR13 PRR36 PRR7 PRSS3 PRSS8 PRUNE1 PRUNE2 PSAT1 PSIP1 PSMA4 PSMB3 PSMB4 PSMB5 PSMB6 PSMC1 PSMC2 PSMD1 PSMD2 PSMD3 PSMF1 PSMG2 PSTPIP1 PTBP1 PTBP3 PTDSS2 PTGES3 PTGFR PTK2 PTK6 PTN PTP4A2 PTPA PTPN1 PTPN12 PTPN18 PTPRB PTPRE PTPRF PTTG1 PUF60 PUM3 PUS7 PUS7L PWP1 PXMP2 PXN PYGO1 PYROXD1 QKI R3HCC1L RAB11A RAB11FIP3 RAB26 RAB32 RAB33B RAB36 RAB5A RAB5IF RAB8A RABGAP1L RACGAP1 RACK1 RAD51AP1 RAD54L RAE1 RALGPS1 RALGPS2 RAMP2 RAN RAPGEF3 RAPGEF4 RARB RARG RASA2 RASGRP2 RASL11B RASL12 RB1 RBL1 RBM10 RBM14 RBM23 RBM28 RBM34 RBM41 RBM42 RBM5 RBM8A RBMS1 RBPMS RCN1 RDH11 RECQL REEP5 RELA RELB REPIN1 RER1 RERGL RETREG2 REV3L RFC1 RFC2 RFC4 RFK RFTN1 RFX3 RGCC RGN RGS11 RGS14 RGS5 RGS6 RHEB RHOA RHOB RHOBTB2 RHOT2 RIC3 RIC8A RIF1 RIMBP2 RIMS3 RING1 RIPK1 RNASE6 RNASEH2A RND3 RNF10 RNF115 RNF122 RNF130 RNF2 RNF216 RNF220 RNF24 RNF34 RNF40 RNF41 RNFT2 RNMT RNPEP RNPS1 ROBO4 RPA1 RPA2 RPA3 RPAP2 RPGR RPIA RPL11 RPL12 RPL13 RPL13A RPL14 RPL15 RPL18 RPL23A RPL24 RPL26 RPL27 RPL27A RPL29 RPL3 RPL30 RPL31 RPL32 RPL35 RPL35A RPL36AL RPL41 RPL7A RPL8 RPLP0 RPLP1 RPN1 RPP30 RPRM RPS14 RPS2 RPS20 RPS23 RPS27L RPS3A RPS4X RPS4Y1 RPS6 RPS6KA3 RPS6KA6 RPSA RRAGA RRAGC RRBP1 RRM1 RRM2 RRP12 RRP7A RRP9 RRS1 RSAD1 RSF1 RSRC1 RTCB RTL8A RTN2 RTN3 RUFY1 RUVBL1 RXYLT1 RYR3 S100A12 S100A6 SAC3D1 SACK1E SACM1L SACS SAE1 SAMD4A SAP18 SAP30BP SAR1A SARDH SART1 SAV1 SCAMP5 SCAND1 SCARF1 SCCPDH SCD SCGB1D2 SCN3B SCN8A SCNM1 SCNN1D SDC1 SDHB SDR39U1 SEC16A SEC23IP SEC61A1 SEC61B SEC61G SECISBP2L SEH1L SEMA3B SEMA3G SEMA4A SEMA4G SEMA6C SENP3 SEPHS1 SERINC3 SERINC5 SERP1 SERPINB2 SERPINB6 SERPINE2 SERPING1 SERPINI1 SF3A3 SF3B1 SF3B2 SGCA SGCG SH2D3A SH3BGRL3 SH3BP5 SHB SHFL SHISAL1 SHQ1 SIGMAR1 SINHCAF SIRT4 SIT1 SIVA1 SKIC2 SKIC8 SKP1 SLAMF1 SLC11A1 SLC12A8 SLC13A3 SLC15A3 SLC16A1 SLC16A4 SLC17A5 SLC19A1 SLC22A17 SLC25A1 SLC25A12 SLC25A13 SLC25A3 SLC25A32 SLC25A38 SLC25A4 SLC25A6 SLC28A3 SLC2A5 SLC2A6 SLC35A1 SLC38A7 SLC39A4 SLC4A2 SLC4A4 SLC5A1 SLC5A6 SLC6A8 SLC7A1 SLC7A11 SLC7A5 SLC8A1 SLC9A8 SLCO1A2 SLCO1C1 SLCO2B1 SLK SMARCA1 SMARCA5 SMARCE1 SMC4 SMIM7 SMO SMYD2 SMYD5 SNAI1 SNAPC1 SNAPC4 SNAPC5 SNCAIP SND1 SNF8 SNPH SNRNP40 SNRNP70 SNRPA1 SNRPB SNRPD2 SNRPE SNRPF SNRPG SNX1 SNX11 SNX17 SNX3 SNX6 SOD1 SORBS3 SORCS3 SORD SORL1 SOX4 SP3 SP4 SPA17 SPAG7 SPATA20 SPC25 SPCS1 SPCS3 SPDL1 SPEG SPG21 SPG7 SPHK2 SPI1 SPIDR SPINT1 SPOP SPR SPRR1A SPRYD7 SPSB3 SPTAN1 SPTB SPTLC2 SREBF2 SRP14 SRP54 SRPK3 SRPRB SRPX SRPX2 SRRD SRRM1 SRRT SRSF1 SRSF3 SRSF7 SSBP1 SSNA1 SSPN SSR1 SSR2 SSX7 ST7 STAG3 STAMBP STAT6 STAU2 STK17B STK25 STMN1 STOML2 STON1 STX11 STX4 STX6 STXBP1 STXBP2 STYK1 SUB1 SUCLG1 SUCLG2 SULT4A1 SUPT16H SUPT3H SUPT5H SUPV3L1 SUV39H1 SUZ12 SVEP1 SYBU SYF2 SYMPK SYNC SYNPO SYPL1 SYT5 SZT2 TAB2 TACC3 TAF1 TAF10 TAF2 TAF4B TAF6L TAGLN2 TAOK2 TAP1 TAPBP TARBP2 TAS2R16 TASOR TAX1BP3 TBC1D1 TBC1D16 TBC1D2B TBC1D4 TBC1D5 TBCB TBCD TBCE TBK1 TBL3 TBPL1 TBX1 TCEA1 TCEA2 TCEAL4 TCF12 TCOF1 TCP1 TCTN1 TDG TDRKH TECR TEFM TEK TENM4 TERF2IP TES TEX10 TFAP2A TFAP4 TFB2M TFDP1 TFF3 TFPI2 TFR2 TGFBI THAP11 THAP7 THBS2 THBS3 THNSL1 THNSL2 THOC1 THOC6 THOC7 THRA THTPA TIA1 TIMELESS TIMM13 TIMM17A TIMM23 TIMM9 TINF2 TIPIN TJP3 TK1 TK2 TKFC TLE1 TLK1 TLR8 TM4SF1 TM9SF2 TM9SF3 TMCO1 TMEM106C TMEM109 TMEM11 TMEM127 TMEM131L TMEM135 TMEM140 TMEM147 TMEM14B TMEM151B TMEM158 TMEM168 TMEM176A TMEM223 TMEM254 TMEM258 TMEM33 TMEM35A TMEM38B TMEM39A TMEM50A TMEM63A TMEM8B TMEM97 TMEM9B TMOD2 TMOD3 TMX1 TNF TNFRSF10B TNFRSF12A TNFSF10 TNFSF15 TNIP1 TNKS TNNI3K TNNT1 TOLLIP TOMM22 TOMM34 TOMM70 TOP1 TOP2A TP53 TP53BP1 TP53BP2 TP73 TPD52L1 TPI1 TPMT TPP1 TPPP TPRKB TPX2 TRA2B TRADD TRAF2 TRAK2 TRAP1 TRAPPC3 TRAPPC8 TREM2 TRIAP1 TRIB3 TRIM13 TRIM29 TRIM31 TRIM45 TRIM62 TRIO TRIP11 TRIP12 TRIP13 TRIP4 TRMT61A TROAP TRPC4 TRPM3 TRPV2 TSEN34 TSHZ2 TSKU TSLIG2 TSNAXIP1 TSPAN14 TSPAN2 TSPAN3 TSPAN4 TSR3 TTC13 TTC22 TTLL12 TTN TUBB2A TUBB2B TUBB3 TUBGCP3 TUFM TULP3 TUSC2 TUSC3 TXLNA TXNDC9 TYMS TYROBP TYW2 U2AF1 U2AF2 UAP1 UBA52 UBE2C UBE2D1 UBE2D2 UBE2N UBE2Q1 UBE2S UBE2Z UBE3C UBOX5 UBXN2B UCHL5 UCN UCP3 UFC1 UFM1 UGCG ULK1 ULK2 UMPS UNC119B UNC13A UNC45A UNG UPF1 UQCC1 UQCR10 UQCRC1 UQCRC2 UQCRH UQCRQ URM1 UROS USF2 USP1 USP20 USP21 USP22 USP27X USP3 USP33 USP49 USP5 UTP11 UTP18 UTP3 VAMP1 VAMP8 VAPA VAPB VAT1 VBP1 VCL VCPIP1 VDAC2 VDR VEGFA VGLL4 VIM VIPAS39 VNN1 VOPP1 VPS28 VPS33B VPS37B VPS37C VPS52 VPS54 VRK1 WAC WAPL WASHC3 WASHC4 WASHC5 WBP11 WBP1L WDCP WDR3 WDR47 WDR55 WDR59 WDR74 WDTC1 WFDC1 WIPF2 WNT5B WNT7A WRN WSB1 WSB2 XAB2 XBP1 XCL1 XK XPO1 XPO6 XPO7 XPOT XRCC4 YAP1 YARS1 YBX3 YEATS2 YIPF1 YKT6 YME1L1 YOD1 YPEL5 YRDC YTHDF2 YWHAB YWHAH ZBED2 ZBTB24 ZC3H12A ZC3H4 ZC3H7B ZC3HAV1 ZC4H2 ZCCHC24 ZDHHC24 ZDHHC6 ZEB1 ZFAND1 ZFC3H1 ZFHX4 ZFP2 ZFP36L1 ZFP64 ZFP69B ZFTRAF1 ZFYVE26 ZKSCAN1 ZKSCAN3 ZKSCAN8 ZMIZ2 ZMPSTE24 ZMYM3 ZNF106 ZNF112 ZNF154 ZNF174 ZNF180 ZNF212 ZNF215 ZNF219 ZNF225 ZNF227 ZNF292 ZNF32 ZNF331 ZNF33B ZNF343 ZNF350 ZNF391 ZNF423 ZNF430 ZNF44 ZNF440 ZNF444 ZNF45 ZNF451 ZNF550 ZNF576 ZNF609 ZNF652 ZNF654 ZNF675 ZNF750 ZNF79 ZNF821 ZNF839 ZSCAN31 ZWILCH ZWINT
